Paper: PMC9241446 (part 37 of 50)
Source: Rummagene, which extracts columns of genes from supplementary tables. Genes are given as human symbols even where the study used another organism, and not in the table's order.

Column: DataSheet_1.xlsx-Supplementary_file_1-Unnamed_174
Caption: R-packages limma (28) and clusterProfiler (29) respectively. The gene set libraries for GSEA ( **Supplementary File 1**)  Gene set library for GSEA  Click here for additional data file
Genes (189): ELF1, SLC8A2, ASMT, SYNGR1, SMAP1, NDUFB9, NTRK2, DMRTA2, SMAD1, CNIH3, PSMA8, FGF2, SEC61A1, RYR1, ABCC11, ERBB2, BNIP3L, CDKN1A, ZKSCAN3, MPG, CIITA, TANK, YY1, LSM7, NHP2, CHUK, POLR2C, CCL17, ANGPT1, INHBB, BTN2A2, MAPK3, ADRA2B, RANBP3L, SPRED1, MCM3, HGF, IL6R, RARG, UTP15, PIM2, SHMT2, ARFRP1, TIE1, GSK3B, AP2A2, CHRNB2, MYCBPAP, MAPK1, FGF9, ILK, RPL13A, MSH3, RACK1, LHX1, MAEA, IDH3G, RPL26L1, HGS, PIK3CA, RNMT, RAC2, TICAM2, KLHL11, SOSTDC1, CDC40, BMP2, C1QTNF3, CXCL1, PCTP, POLE, RBX1, LEAP2, CLN3, RANGAP1, KLF5, EIF2AK2, ZNF570, HSPB1, CEP43, TAPBP, P2RY2, GRB10, PSMB4, RPS15A, P2RY4, RRM1, DDOST, SELL, OR2L13, CD247, IGFLR1, POU5F1, PLXNB1, RBM38, PDCD4, ERBB4, ARRB2, MDM4, TRADD, CCL8, HTR1A, ZNF212, IP6K2, RHOBTB3, NEK4, SENP3, TRIM27, ITGB1, HAND2, LCN2, LAMC2, ACLY, MKNK2, PIK3R2, ATG9B, MIEN1, TGM2, UNC80, SRSF1, DOCK1, CHORDC1, PSMB8, BMPR2, NDUFS1, ME1, ATP2C2, EGFR, PIK3CG, FLT4, HSP90AA1, HSPA8, ZNF423, UBE2N, CASP6, BMP1, BUB1B, MEN1, TNFAIP3, NPHP4, TNFAIP2, MAP2K7, BOC, MAPK14, PIK3CB, RECQL5, CHRM1, UBB, ADAMTS12, UCP1, MYH9, GNB1, SPP1, BRD7, POLE3, SHMT1, PRSS50, DLX1, MAP4K4, DIS3L2, NUDT16, KLC1, MIA3, MTOR, CRH, FAS, ARIH1, RSF1, TNK1, MCM7, GFY, GMPPA, CASP3, CARNS1, ABCB1, BDNF, CSF1R, IRF9, ANKRD17, EEF2, THG1L, NEGR1, NTRK3, FSCN1, TRIM59, CCL16, TFAP2A, VCP, JAK3

Column: DataSheet_1.xlsx-Supplementary_file_1-Unnamed_175
Caption: R-packages limma (28) and clusterProfiler (29) respectively. The gene set libraries for GSEA ( **Supplementary File 1**)  Gene set library for GSEA  Click here for additional data file
Genes (189): UBE2T, DCTN1, NUDT16, ADORA2A, TP53I11, ATP2C1, ZNRF1, MAP2K7, CCNT1, RPS27A, SOST, RREB1, XDH, POLR2A, BMF, ERBB3, CHRAC1, AKR1B1, PDE4B, GRM4, SLC13A2, MAP3K7CL, RAB44, CARS1, RPS3A, CNOT9, IGF2BP3, TPR, HIF1AN, MYLK4, DAB2, PSMD12, NCBP1, PSMB5, RPL7A, NFKBIB, SRC, ITGB1BP1, UBP1, PIBF1, RPL37A, NOS2, SHMT1, XCL1, MAP3K5, NIT2, IRAK1, ZMYND11, NRXN1, GTF2B, VWF, PSMB7, MAPK11, CMTR1, GK5, TBC1D1, NDUFB8, RHEB, DPYS, BAG3, POLR2D, UTP18, ZNF622, CBY2, ITGA6, OGG1, NRG1, SMOX, CDK5, PRKN, EGFR, TNC, CACNB2, HEY2, HEYL, PATL2, LIMK1, PXK, NOL6, CAMK2G, NDUFA6, EPHX2, GABRQ, LIN37, CYCS, USP42, RNF31, NLRC4, CKS1B, NTRK1, ADORA2B, ABL2, EIF3D, TBC1D30, DLX5, UFD1, IL15RA, CHRM2, ERBB2, CAPN7, TNFRSF4, CNTN1, BTN2A1, FYN, MAP4K5, INHBE, OR4X2, MCM2, CDK6, LY96, PSMB1, CHRM3, NID2, SH3KBP1, HHEX, MAVS, NRIP2, HDAC2, KLRB1, NOS1, ITPR1, DDX3X, NTRK3, TAT, SNRNP40, IGFBP3, OR5B12, ITGA8, PSMB4, GPHN, RBM3, PDCD6, LCP1, JAK2, CLASP1, AMPH, NEK2, NOP2, ME1, BET1, TNFRSF25, RHOT2, MAP3K3, KPNB1, GPER1, RAB30, MLXIPL, BMPR1A, UBE2U, ABCC12, TPD52L1, AP2A1, FAAP20, UBC, MINK1, TOM1, HPSE, RAB10, OCRL, CCL16, CYP26B1, CCL7, LMTK2, FGF19, PSPC1, ZNF454, ITPR3, PARK7, ITGB3, NPAS3, CNIH4, AFF1, CXCL9, FBXW2, MPIG6B, PLD2, CDC42BPG, TIAM1, FGF23, MRC2, ADRA2A, PGK1, EIF2B2, XPO5, CXCL3, AMD1, CUL1, EPHB3, ZNF418

Column: DataSheet_1.xlsx-Supplementary_file_1-Unnamed_176
Caption: R-packages limma (28) and clusterProfiler (29) respectively. The gene set libraries for GSEA ( **Supplementary File 1**)  Gene set library for GSEA  Click here for additional data file
Genes (185): NFYA, SYT13, IL15RA, ATL2, BMPR1B, CTNNBL1, KIF13A, CLDN7, TNF, LTN1, TIE1, LCN2, PLD1, RBBP6, ATF6B, ITGAD, SLC9A1, ZNRF3, AP5S1, TEKT4, NEO1, MAP1LC3B2, C5AR1, FLOT1, CASP1, VCL, CDC5L, MEF2A, TERF2IP, ONECUT3, PARK7, HOXD13, FBXO10, ELOC, STK3, MAPK1, GSTP1, NOP16, CXCL2, ZNF333, MTIF2, CEP131, TTK, GRM1, CDC42, PIM1, CARD14, CHRM1, INHBA, PRPF4, HIBCH, UBB, EIF2AK4, CIB2, NOS1, MAP3K10, ACMSD, STK10, HYAL1, UBE3A, NFKB1, CST3, NOVA1, EIF3E, TBC1D30, TNFRSF17, NDUFS4, GPNMB, CNOT12, ZNF674, RNF34, PDLIM3, GZMA, RAB43, BRD7, SLC38A9, ADCYAP1, POLR2E, SHANK3, SRSF2, CAPZB, OR5AP2, NHERF1, PIK3CA, TAB1, DRAM1, SEC24D, VEZF1, RBMS3, SLC4A10, RRBP1, TGFB1, RNF185, FANCD2, CDK4, RRAGB, PSMB6, BAG4, PSMD14, SCIMP, TXNL4A, PSIP1, NPR1, TBX1, SLC37A4, POLR2B, B4GALNT2, KANK1, ABL1, FBL, POLE2, IL6ST, BIRC2, CISH, CACNB1, DR1, SPTLC1, IRF7, SKIL, EIF2B1, FOXO1, PHTF2, BNIPL, CAMK2D, CXCL6, HEY1, CXCR4, CKS1B, PYHIN1, ITGA7, WNT4, OGT, GPER1, MCM3, FGF22, MYO1C, TRAF3IP2, HMGA2, INS, PTBP2, GABRP, ERBB3, RACK1, NUDT11, PSMB2, DAB2IP, MDK, LRRC66, PSMA8, DOCK1, BID, XPO4, CHST10, OR5AC2, PLA2G2A, CASP8, AGPAT1, IMPDH2, FGF18, GLRX5, SENP3, NFKBIA, FLT1, ZNF429, JAK1, PSMB1, FTL, DDX49, LDB1, MAP3K19, GNB3, EIF4EBP2, ATP5MC3, GNB4, RAB34, POLR2A, HSP90B1, RPS6KB1, TADA3, DMD, CAPN8, BIRC5, FCGR1A, ETFDH, NDUFA5

Column: DataSheet_1.xlsx-Supplementary_file_1-Unnamed_177
Caption: R-packages limma (28) and clusterProfiler (29) respectively. The gene set libraries for GSEA ( **Supplementary File 1**)  Gene set library for GSEA  Click here for additional data file
Genes (187): BEST1, POLR2B, KHDRBS1, FOXN4, OR5B17, RPL13A, CDK3, TKTL1, LYSMD2, AARS1, UBE2K, USP20, COX5B, GRIA2, OR4X1, RTN4, CHRND, POLR2C, YARS2, RAB1A, TNFRSF4, GOLGA8K, SCIN, UBE3D, FAM162A, HMGN5, TEKT5, SYT7, NIT2, PIK3C3, CALB2, CASP3, PF4, IRAK2, G3BP1, SNRPA1, ITGA6, AGPAT2, AHR, PDLIM4, NOTCH1, BRDT, MCM2, RPL37A, PTGIR, STK24, SLC37A4, TAS2R4, ZNF668, SCYL2, ECT2, PES1, RNF19B, NR3C1, SELE, BIRC5, CCL4L1, BCAR1, GATB, PTPN11, MAPKAPK2, FGR, TRADD, CHURC1, RPL7A, DEFB131A, MAEA, GNB2, RAD23A, IGFBP5, LMAN1, RBX1, ATL3, SOS1, EIF5A, FOXO1, PSMB8, DDX47, CLSPN, RFNG, ZBTB18, SIX1, TRAF6, SPTLC2, RPP40, BID, CASC3, TCF20, POLR2F, NEK3, PRLR, ADORA2A, FUT4, PSMB2, TFAP2B, SCLT1, FGF17, IDH3G, VPS41, COL7A1, ITGB6, IL6, NRL, ZNF622, PDE4C, SLC13A3, ZKSCAN1, FOXR2, ONECUT1, KHNYN, NTRK1, RALGDS, IL6R, HK2, DCPS, CAMK2G, PINK1, BIRC2, RIPOR1, NF1, TNFRSF14, FGF18, EPHB4, JAK1, EIF3C, PIN1, RACK1, HMGB3, ARRB1, ADCYAP1, BAG1, ANGPT4, NFKB1, IGFALS, TPR, NUP35, CAPN5, SHMT2, CMTR2, STAB1, CLDN6, PSMB3, RAC1, SPAG9, STK25, EIF3J, TNFRSF18, CA2, TBC1D2, KRAS, SLC8A3, ZNF552, HECTD1, SETDB2, BMP10, NDUFB7, RRAGC, FGD1, EIF2AK3, DRAM2, CDK5, NUDT10, RAB5B, HOPX, PRPF3, PCGF2, BIRC3, RAP1GAP, POLE4, PSMD11, TBC1D30, NGF, SEC23A, CIB1, WASHC1, RAB31, EIF4G1, COXFA4, MAPK3, CXCR2, CR1, CHN2, ARIH2, TNFAIP3, PFKM, GNG10, CCL5

Column: DataSheet_1.xlsx-Supplementary_file_1-Unnamed_178
Caption: R-packages limma (28) and clusterProfiler (29) respectively. The gene set libraries for GSEA ( **Supplementary File 1**)  Gene set library for GSEA  Click here for additional data file
Genes (176): UBD, CSF1R, CNGA2, CIART, IGFBP3, AHR, RGCC, FAAP24, LIMK2, NRG1, UTP11, CYP26B1, HDAC1, JAK2, PPP1R12C, SPTLC3, CPLX1, WASHC4, FOXR1, PTK2B, C5AR2, ZNF417, DDX49, FBXW5, NDUFB6, PSMB7, YWHAQ, PLN, SYNGR2, FTL, BPGM, USP37, SNU13, EDAR, BID, KIF13A, NRIP1, CLEC5A, TBC1D3, IRAK3, TNFRSF14, NLRC4, ROS1, EIF4G2, SYT12, GTF2B, GMPS, RTN4, RNF187, MRPS24, ATP5MC2, SACK1D, G3BP2, NTRK2, NSD1, PSAP, IP6K2, PLA2G2E, INO80B, ING2, EIF3A, ATP6V1D, RAB8A, BAG6, NDUFA3, MAPK1, PSMB4, NBAS, PIAS1, YY1AP1, HDAC5, UBC, POLR3GL, POLR2D, STK25, EVI5, ADRM1, DST, BMPR2, EPHB3, FOXJ1, CSF3R, ITGAM, TNF, WNT1, EGFR, NRAS, CAPN6, POLR2G, APEH, MSH6, TIE1, MTOR, ONECUT2, PTPN2, PIM3, EPHB1, HECTD2, H2BC9, MAPK3, LAMA3, CEP20, POLR2C, DEPTOR, HAND2, IMPA1, KLF1, TBX3, RP9, GEMIN5, SPAG4, DRAM1, ZNF211, TLE2, PTPN11, ALK, ADORA2A, PICALM, USP49, SFPQ, TRAF7, ZNF883, TNFAIP3, ITGA9, CDC42BPB, GPNMB, COA1, CDK2, DEFB131B, RAB32, CSF2, RAC1, TRPS1, DROSHA, RAB3D, FOXO3, UBE2U, POU3F3, MIGA2, NUMB, CRK, UBE2D3, VDAC3, TIMM8B, CA2, FGF17, CDK6, CSF1, RNF19A, GNG2, ATL1, SERPINI1, CHRNB4, ITGAV, WASF1, MT3, SLC9A2, PSMD10, CLDN5, LMAN2, CCL5, TKTL1, CDC73, PLOD1, PROP1, ULK4, ZNF426, MKKS, GOLGA8N, HMMR, CR2, ZNF205, MDM4, MYLK2, PSMB5, EIF3H

Column: DataSheet_1.xlsx-Supplementary_file_1-Unnamed_179
Caption: R-packages limma (28) and clusterProfiler (29) respectively. The gene set libraries for GSEA ( **Supplementary File 1**)  Gene set library for GSEA  Click here for additional data file
Genes (178): NIBAN2, PRKG2, OPRM1, WNT2, TBC1D4, PCOLCE, FGF19, WASF2, CHRM5, CIB2, DERL1, HAUS8, PSMD13, EIF3D, JAK1, NPR1, ITGA5, CASP6, UBE2D3, HECTD3, EPHB3, CEP43, EGFR, RAB5B, ZNF658, FOXN3, DIO2, BCL2L11, CCL3, BMP7, SYT11, SOS2, P2RY2, SLX1A, MBOAT2, PRTN3, RPS5, EPHB1, GZMB, UBB, DTX3L, WNT11, EFTUD2, IGF1R, MDM2, LY75, IRAK1, PPT2, FOXL2, PIWIL2, TPBG, FOXK2, CASP3, RNF43, CHN1, HRAS, OAS2, GOLGA8M, SLC26A11, CDC42BPA, CDH1, PDLIM3, OR13C2, TLE1, RAB4A, NPY1R, GEMIN6, NTRK3, SSBP1, ARNT, ITGB1, CEPT1, CAMK1D, FANCD2, MAPK1, XCL1, CNGA3, MAPK8, CA2, DHPS, COX4I2, TRAF6, LEO1, SNRNP48, SLC2A4RG, CXCL10, SYF2, RTN4, TYRO3, PIK3R3, FGF16, QPRT, BGLAP, SHC3, ABL1, DDX56, CLDN4, RAB3A, TBC1D22A, LMNB1, OR14I1, POLR2E, CHUK, FOXO4, TREM2, PCNT, GLRA1, TIAM1, GNB5, LYL1, HSP90B1, LAMA2, PTPN12, IMMT, DDX47, EPO, GPD2, PLA2G2F, HTR2B, CAPN3, NDUFA5, ITGA8, ARID4A, UBE2D4, IMPA2, BIRC3, RAB1B, WARS1, FMR1, GLI4, MYD88, YWHAG, CXCL1, CD276, KIF23, CD164, MRPS21, PITX3, EPHB2, GRIA1, TBC1D21, KRIT1, NTRK2, GSK3B, PSMB6, XPO7, ARL6, RAC1, TNFRSF8, PLAA, RPF1, ZBED11, PLXND1, ZNF568, RAMAC, LCP2, TXNDC5, BTBD2, STK26, UBLCP1, PIDD1, ATP5MC1, RITA1, DIABLO, SLX4, IRAK4, MDM4, SLC2A1, ITPR3, KIAA0586, PTPN2, DNM1L, DHX57, ZNF573, NES, SLC13A4, NF1, USP42

Column: DataSheet_1.xlsx-Supplementary_file_1-Unnamed_180
Caption: R-packages limma (28) and clusterProfiler (29) respectively. The gene set libraries for GSEA ( **Supplementary File 1**)  Gene set library for GSEA  Click here for additional data file
Genes (178): NEK4, CDC42, HK2, SON, H2BC3, POLR2H, GTF2E1, SOD1, NEK1, EVI2B, TENT4A, ATP6V1H, CITED2, TP53, ARHGAP9, DVL2, ZBTB14, PLAUR, TAB2, CHUK, JAK2, MAP2K2, MSH6, MYLIP, PROS1, TAB1, AKTIP, SLC15A1, NLRC4, DOCK1, PLA2G2C, TNIP1, ZBED8L, LMTK2, CCDC13, RPS2, PITX2, YWHAH, NOP2, NLGN3, XPO6, RAB5A, SLC13A5, ARL3, WNT3, NTRK3, FGD2, TNFRSF18, RPA2, HHEX, BMPR2, SUMO2, ITGB8, DVL1, DLX2, USP1, FOXO1, PTEN, HAS3, EIF2AK2, CXCL11, PYCARD, ASH2L, SNRPA1, RHBDF2, RPL13A, CDH1, PIK3CB, MAPKAPK2, IKBKG, CCL4, TGFB3, BOK, DRC2, PIM2, TRADD, NES, ABCB1, UBC, GPAT4, SERPINI1, ZNF572, ZNF567, AHR, GLRA2, CSF1R, MAPK1, ZCRB1, PMPCB, GZMA, CSF3, SPRY2, PDE4B, AGER, ZBTB21, MAPK3, RAB35, LAT, USP33, TBC1D10A, TBC1D5, FGFR1, NRIP1, CXCR1, PPP1R8, GPR149, MERTK, GTF3C1, NLRC3, NLGN1, RAB3D, NEXN, NFASC, BIRC5, AIM2, UBB, TRPV1, ADGRG1, CTNNB1, RAB37, NDUFA2, ZNF185, FLT4, GRM5, PSMB3, GEMIN7, MRE11, SPOP, SCARB1, PDLIM5, MFF, CD164, OPRK1, EIF3E, ENPP1, SOD2, MAD2L1, UBE2D1, RNF167, OR13C4, NHERF1, CACNB3, EIF4A2, KL, NTRK1, COL17A1, IL18RAP, ZNF880, EPHB2, KRAS, NDUFB5, TKFC, FOXN2, SLC1A1, CDC73, NCK1, BCAP29, DCC, RAB13, ZNF776, AURKAIP1, ZBTB48, HMGB2, PMAIP1, HRAS, IMPACT, OR2H2, PSMB1, FOXJ2, GTF3A, PTK2B, PTPN13, NF1, DDX3X, ERBB2, STK24, TMEM250, MDM2

Column: DataSheet_1.xlsx-Supplementary_file_1-Unnamed_181
Caption: R-packages limma (28) and clusterProfiler (29) respectively. The gene set libraries for GSEA ( **Supplementary File 1**)  Gene set library for GSEA  Click here for additional data file
Genes (174): CDC5L, SPAST, ODF2, MAP3K14, PECAM1, BTBD1, EIF4A3, ITGB5, RDH11, ZNF202, LPO, CACNB4, TGFB2, ABL1, FHL2, ZFP36, YWHAE, BPGM, ANXA10, EIF2AK3, ROS1, PSMB2, SHC1, KIF13B, HSPB1, FGD3, GPER1, IRF1, ZNF571, PELP1, TBC1D7, CGB7, FOXO4, BIRC2, INO80D, NDUFA1, MAPK3, FANCL, TCF7L1, POLR2D, CYP4B1, TP53RK, USP28, TNFRSF1A, APAF1, POLR2A, CXCL12, NDUFB4, PDLIM5, MMP25, PPP5C, ERAP2, SIN3A, PKD2, DDX52, MERTK, TRIM62, GEMIN8, CHRNE, CCDC85B, LSP1, AKR1B1, DYNLT3, KSR2, UBE2H, NOTCH4, PIK3CA, ZNF653, DMD, PLEKHG2, PIK3CD, PLAUR, TBP, ORC6, DCXR, SELENBP1, BCAR1, HAPLN1, GSK3B, UBE2N, LTBR, AP2M1, AOX1, EIF3B, GRID2, SNU13, ARL4C, TBX1, OLR1, GPRASP2, PRKN, SUMO1, CD276, PTPN14, PSMB4, CAPN1, ILK, VDAC1, AHR, HRAS, CDC14A, CSF2, GCG, MRC1, LAMC2, PPP2R2C, NFKB1, PCGF1, LRRC8A, FGF10, RACK1, DLG4, MET, RAB38, IL2RB, BMP10, DCN, ZBTB16, NCK2, PTPN9, BMX, NES, RPS3, BUD13, PIK3R5, ASXL2, TRPC6, ATP8A1, REG1A, HARS1, PIM1, CCL3, TNC, RAB14, HGS, NRAS, CNP, UBE3A, SLC1A2, PKN1, CORO1C, ZNF665, TBC1D22B, IL12RB2, AMPH, ITGAV, SLX1A, CASP3, WARS1, CIB1, OR13C3, MCL1, POLR2F, WNT4, ASCC3, WNT1, OR10Q1, NR4A2, SMARCAD1, RPS9, RAB17, CD59, KMT2E, GTF2E2, SP3, EPHB4, CCL2, RPA3, CNGA4, PIBF1, NONO, CHMP1B, EDNRA, GNB4

Column: DataSheet_1.xlsx-Supplementary_file_1-Unnamed_182
Caption: R-packages limma (28) and clusterProfiler (29) respectively. The gene set libraries for GSEA ( **Supplementary File 1**)  Gene set library for GSEA  Click here for additional data file
Genes (177): SPPL2B, RPF1, RPA1, PTHLH, ABL1, HEMK2, PLAUR, NELL1, TIE1, ITGA7, COL15A1, MAP2K6, ARRB1, TBC1D10B, ETS1, NOTCH1, ALAD, EPOR, WNT1, INO80B, MYDGF, DST, CHMP1A, AGT, ITPR2, PDE4A, RBM22, TYRO3, CCN2, NDUFB3, SUCLA2, ZNF570, CXCL3, TAPBP, SHOX2, RAB35, FGR, OAS3, CCN1, SPTAN1, ALOX15, SYT10, GDNF, GAPDH, TIAM1, HDAC5, POLR2B, RNF34, ILF3, TPBG, PDCD6, NUPR2, LHX9, SP2, GOSR2, BMP4, OR10J5, FGFRL1, BMP10, TXNIP, FGFR4, PSMB8, LAMA5, ZBTB17, EIF3D, KLF4, MCL1, HOOK3, SIX4, CIITA, CEP164, TNFAIP1, CLDN9, UBE2D2, COMP, PSMB1, DYNLT3, CD300A, TNF, IRGM, FOXO1, RAD21, PDPK1, ZNF420, RPS3, FBXO31, NLRP7, PC, MBL2, CXXC1, IKBKG, PIM3, CAPN2, POLR2E, UBTF, NOD1, IFT38, SOS1, PIK3R3, CSF1, UBB, NTRK1, GTF2E1, BMP2, HGS, RPP14, RCL1, RGCC, USP33, ENPP3, KSR2, TNFRSF1A, SLC15A2, ACKR3, CCL2, OR13C5, ATP2B1, CCL19, FBXO5, SLC13A1, HEATR3, TBC1D8, PTPN7, SNRNP200, CKMT2, EDNRB, BRI3, F2R, MAN1A1, INO80C, RAB3A, EPHB4, CXCL13, EIF2AK4, HTR2B, NRG1, BIRC2, EMG1, ZNF219, OR2H1, LCMT2, DACT3, GOLGA8O, BUD31, IL12RB1, RPL37A, IMMT, TNFRSF8, YWHAZ, TSEN34, GRID2, STAB1, ZNF207, GPRC5C, ZNF564, CREB5, WNT2, LTB, POLR2I, SRC, BPGM, GUF1, PRKX, NFKB2, PPP1R9B, DCN, EPHA6, GSK3A, PKM, BMF, DAPK2, ME1, IL2, SPP1, ANGPT2, RNF44, RPS5

Column: DataSheet_1.xlsx-Supplementary_file_1-Unnamed_183
Caption: R-packages limma (28) and clusterProfiler (29) respectively. The gene set libraries for GSEA ( **Supplementary File 1**)  Gene set library for GSEA  Click here for additional data file
Genes (176): DAPK1, BIRC3, PPARG, CASP8, RAB36, POLR2F, EGFR, TPBG, ITGB4, TNFRSF1B, ARHGAP9, BCAS3, CLEC2L, CTNNBIP1, KCNK15, IL4, PLA2G10, PITX3, PIK3R2, IKBKG, CDK4, ZNF569, PLAUR, HDAC6, CDC14B, SACK1H, CSK, VCP, AGPAT1, KSR1, NUP37, RBPMS, UBE3B, MAP2K1, KIN, HINFP, TRIM44, POLR2G, UGT2B17, ENPP2, CLDN8, RRP7A, PFKP, DCDC2, LEO1, HECTD4, RAB17, KLF7, FGD4, ZNF639, PELP1, SH3BP4, STAB2, ORC2, SPPL2A, ITPR3, GALE, RAB8B, CEP152, ZBTB18, ABCB6, TNN, CDC42, GRM5, ORC5, SMO, PIKFYVE, RAB8A, PMPCA, DDX5, DCLRE1B, USP39, MRE11, P2RX7, OR6P1, PSMD12, FBXW4, PIK3CD, POLR2C, DTX1, ACP1, TNFRSF9, RABL2B, GLRA3, GTF2E2, POLK, FBXO32, PLOD2, CDK9, CDIP1, STK26, ROS1, MFSD2A, PDCD4, KSR2, MYO1E, RBBP8, DDX41, ATOX1, BNC1, MET, ITGB1BP1, HRAS, UBXN2B, MTOR, ACVR1, IL6R, CX3CR1, GPSM1, MDM2, ATP6V0C, ITGA6, GPR50, BCL3, MALT1, EIF3B, RASGRP1, SNTB1, SP1, SH3GL1, BTBD3, FGF16, GABRG1, VDAC3, KDM6B, KCNE1, SMAD3, ATP5MG, OGG1, LIMK1, HSD17B10, RBL1, DRD1, NOD2, PIK3R3, PGK1, FGFR3, RPL13A, ETS2, FOXO1, HVCN1, PTPN5, GZMA, MCM10, PIDD1, NGF, CEP131, CHERP, ZNF658, PROS1, NLGN2, SOD1, OR2C3, LAMA2, NCAM1, KLF3, IRAK1, CD55, NEK4, BLM, ZAP70, IP6K2, ALS2, PSMB2, TPD52L1, FGFR1, PIWIL2, MARK4, GPR88, PLA2G2D, ZNF660, EPHB6, PIAS2, BLK, LMTK2, RPS2

Column: DataSheet_1.xlsx-Supplementary_file_1-Unnamed_184
Caption: R-packages limma (28) and clusterProfiler (29) respectively. The gene set libraries for GSEA ( **Supplementary File 1**)  Gene set library for GSEA  Click here for additional data file
Genes (169): TTC21B, UBE3C, TNFRSF4, TBX1, FXN, MID1IP1, DACT1, XAB2, LMAN1, IRF3, SLC17A2, LCK, PSMB5, POLR2G, POLR2H, LSM2, PMAIP1, NOP14, U2AF2, PIK3R3, MED24, ESRRB, GREM1, DDX46, GRIN1, NOTCH1, IL15RA, P2RX7, RPL36A, TADA3, HOOK2, RUVBL2, RGS10, FBXO30, GTF3C2, ATP5ME, NLRC4, GPX1, CDK8, ZBTB17, LBR, TBC1D10C, DAGLA, CUL4B, SLC1A3, PPP6C, GMNN, ZNF423, CCL1, GPSM2, VIPAS39, TWSG1, PKM, YAP1, UBE2D3, GPR84, RPS3A, ITPR1, ZNF205, EMG1, EPHA5, DAPK3, KSR1, PHKG2, WASHC1, OR7A5, LTA, SLC37A4, CNTN2, HTR3D, GOLGA8R, SP3, HAX1, NECTIN1, LARGE1, SETDB1, SELENBP1, FGF19, ATP8A1, MOAP1, MDM2, HGF, MTOR, IL6ST, RELN, H1-5, ACP2, FYN, ATP6V0B, RPS3, PMS2, CGB3, CPA4, EID2B, MAP2K6, IRF1, INSM1, ZNF217, CLDN9, SIN3A, TBC1D22A, PYCARD, DRD2, FGFR2, WNT11, OR6K6, KLF4, ITGB5, RAP1GAP, PIK3CD, SLC25A11, NCCRP1, MBTPS2, UBE2I, C1R, AMOT, UBR7, WRAP73, HAPLN1, EIF3C, TP53INP1, NGB, CFAP20, H2BC15, DDX25, NOP56, RPP30, RAB8A, NRXN1, MPL, CARD16, EIF2AK2, FOXP3, DCXR, HSP90B1, INO80E, LAMA4, SEMA4D, XCL2, HTR2B, GZMK, RTKN, CDC14C, GK, DLX1, RAD50, SAMHD1, FOXO3, ANGPT1, BCKDK, PTPN6, BRK1, SUMO4, CHD8, TCEAL7, LRRK1, BAK1, CLGN, DDX1, PPM1B, RIOK2, FLT1, SHARPIN, AKAP7, AGPAT2, TWNK, SESN2, HOXD13, FOXN4

Column: DataSheet_1.xlsx-Supplementary_file_1-Unnamed_185
Caption: R-packages limma (28) and clusterProfiler (29) respectively. The gene set libraries for GSEA ( **Supplementary File 1**)  Gene set library for GSEA  Click here for additional data file
Genes (166): VCP, MDN1, ALDH1A3, SUMO3, OR8G3, FGFR4, PF4, ABCE1, PLA2G2E, ITGB3, LBR, TAF1L, ANGPT1, IL2RA, DCLRE1A, KIF3A, RSL1D1, DDIT4, WHR1, TIAM1, PPM1F, P2RX7, AMH, ZMAT2, CCNB2, ASH2L, ATRX, SMURF2, PTPA, H2BC1, LGI1, SBK2, EIF4A3, SLC15A3, INO80D, IL7, ARRB2, AGT, UTP15, LDLRAP1, CXCL16, AKAP6, TANK, LTK, TRIM28, SP2, ISG20L2, RACK1, MINDY2, CERCAM, LTF, CLIP4, LCK, CCND3, ADRA1A, POLR2J, CHI3L1, FHL1, TBC1D10A, ABCF1, POLR2H, RRM2, DDX41, RAB4A, FGFR1, CHD7, MAPK3, PARK7, MYO1C, DAGLB, CAT, NOTCH1, KSR1, FLOT1, CDK2, ITGB7, AREL1, CDK8, ANKRD17, MAP2K7, EIF2AK1, ADRA1D, ORC6, DNM1L, ANGPT4, RNF38, HDAC3, VDAC2, CPA3, TBX3, PLAUR, PTPN3, RAB2B, UBA52, NFKB1, SLIT2, OR2B11, ATP2B4, NID1, KHDRBS1, HOOK1, STK10, GOLGA8Q, TNPO2, TNFRSF19, ESRRA, GPX8, KLF6, CORO1A, ZNF689, COL8A2, IL1RAP, DACH1, CAMK1D, CUL4A, KIF24, CXCL2, GHR, ELOB, ECT2, TCF20, TSGA10IP, P2RY1, TP53INP1, IRAK1, GGA1, EIF2AK2, RGCC, RUNDC1, EPHB2, RNF168, CSNK1G1, RRP7A, WNT5A, TBC1D25, PDLIM5, LSM6, EP300, EPHA8, DGKQ, HIC2, NRXN3, RTP4, GTF3C3, RWDD3, BMP2, CSF1R, NINL, JUP, PFKL, DLK2, NDUFB2, MTNR1B, ZBTB16, PSMD14, ATP8A2, PPM1D, MAP3K5, CDK9, CRYZ, DDX23, GZF1, NUP133, PIK3R2, BRI3, APELA

Column: DataSheet_1.xlsx-Supplementary_file_1-Unnamed_186
Caption: R-packages limma (28) and clusterProfiler (29) respectively. The gene set libraries for GSEA ( **Supplementary File 1**)  Gene set library for GSEA  Click here for additional data file
Genes (170): TNF, TEFM, SEC22C, DRD5, LSM5, BDNF, SRY, LTBR, PHB1, ATP2B1, ABCD1, NKD2, TBC1D26, PTGIS, HVCN1, CYP51A1, CDC42, TMIGD2, PRPS2, ANG, OR2C1, HTR3E, CDK7, OSM, POLR2D, ACKR1, TYMS, FGFR3, NFKB2, GTF3C4, ERCC5, ELOA2, SQSTM1, CAT, P2RX4, ORC5, CLMP, AKAP5, PGF, SMURF1, APELA, MINDY1, WDR5, CKAP5, FOXP2, YARS1, RPL36A, MVD, CDC25B, NSFL1C, DRD2, INO80C, RLN2, ESRRB, PIK3CG, PRC1, ELOC, EPHB3, CEBPB, PSMB6, CDK11B, RAP1GAP, UBE2C, GZMK, GGA3, EED, RBL2, CCL19, TPM1, API5, STPG1, COL14A1, RNF31, NFKBIA, ZNF568, STK3, TOR1A, FGF10, KLF6, MRPL51, EIF2AK2, L3MBTL1, CCN1, ALDH1A2, EIF3J, PIK3C3, NOP58, P2RX6, SP5, LSR, FAAP20, GPER1, RAB44, ALK, SLC1A4, PTEN, TNFRSF21, BOK, TBC1D22B, APOC1, PTPN4, PMS1, FRZB, TPD52L1, OR10A3, CASP8, USP34, PTX3, SLC17A4, MED25, GMNN, CDK2, RNPC3, PLA2G2D, MAP2K2, PHKG1, PIWIL2, EPHA7, FBXO4, MAPK1, OPA1, POLR2I, VCX, MMP7, ITGB4, TYRO3, MDM4, ATP5PF, UBXN2A, APC2, HGFAC, RIC8B, MTNR1A, MARK2, TMEM107, ING2, NLGN3, FLT3, ZBTB38, GREB1L, TPT1, EIF2AK4, NOTCH1, GGT5, RBMX2, PPARD, IRGM, TRAF6, IRS1, YBX3, RBM14, CDC42BPG, GLRA3, AFG2A, SMAD2, AKAP8L, C1S, TRAF7, NUP50, RB1CC1, CXCL1, BUB3, FXN, CUL5, ABL1, ATP8B2, CCND2, BCL2, NTRK1, ECT2

Column: DataSheet_1.xlsx-Supplementary_file_1-Unnamed_187
Caption: R-packages limma (28) and clusterProfiler (29) respectively. The gene set libraries for GSEA ( **Supplementary File 1**)  Gene set library for GSEA  Click here for additional data file
Genes (164): GPR37L1, OR6K3, CXCR4, DLX4, IL2RB, PIK3R2, CFLAR, DDIT4, TBC1D10B, AKAP4, SRR, PIK3CB, VCPIP1, SHARPIN, KCTD11, VCP, AURKA, MDN1, POLR2J, SLK, LBP, EIF4A2, CPA2, EPHB2, UTP18, DLX5, CLSTN3, MRPL52, EPHB3, TST, HDAC4, RNF25, MITF, ITGB1, NF1, CCL3L1, APAF1, PCOLCE2, IL6R, PXN, TRIAP1, CUL1, MLXIPL, KIF5A, VDAC1, CCND1, BCL2L11, EIF2AK1, PPP1R15A, CDK11A, U2AF2, ATP5PO, UTP20, FBXO7, RPGR, ZMAT5, SLC1A6, PTPN6, CBY2, SUPT5H, KNG1, TIAM1, RHBDD1, IMMT, PLA2G2A, MYD88, CCL3, DDX42, KLF4, SEC22B, EPHB6, ANG, BRD8, TMEM14B, GGA2, SH3GL3, CXCL14, RALGDS, P2RX4, POLR2E, XCL1, NEK1, ITGA5, EEFSEC, CAMK2B, CD74, NUFIP1, FBXW11, EEF2, USP47, FOXJ3, ILK, IAPP, SMOX, OLFM1, OR10A2, NUP54, CNGA1, TMEM231, DAAM1, MTOR, NT5E, PTPN11, CCBE1, KCNE5, CDK6, RIDA, H4C16, ARHGAP8, ATXN2L, CORO1C, MVP, MAGI2, THBS1, RBBP6, SMARCC1, NLRP3, GPR84, TSC2, KRR1, GRK1, FGFR4, VPS4A, CLDN7, GRHL1, TNFRSF18, ATP8B1, MET, TAF1C, VEZF1, TRAF6, DRD2, DCN, FRK, RRM2, MCHR1, GLI4, NPHS1, HKDC1, CCDC71L, CASP1, HRAS, SPAST, TNFSF13B, STK4, HTR3B, MAP2K2, IRS2, SCG5, TBX2, GLIPR1, EVL, HAPLN4, MEN1, LAMC1, IL6, CHML, PSMB3, SP4, FGFR1, FLT4, FOXP3, EIF4A1, EP300

Column: DataSheet_1.xlsx-Supplementary_file_1-Unnamed_188
Caption: R-packages limma (28) and clusterProfiler (29) respectively. The gene set libraries for GSEA ( **Supplementary File 1**)  Gene set library for GSEA  Click here for additional data file
Genes (160): KLF2, LAMC3, MTOR, MBP, FGF13, FOXJ2, CPA1, HMGA2, PARK7, HAPLN2, CCL18, PSTPIP1, ERP29, KDELR3, ITGB8, ATXN3L, RNF19B, MADCAM1, VWF, MAP2K3, ATP2A1, MAGI2, PSMB4, CDC42, WARS1, FANCI, FBXW5, FOXP1, SRGAP2, IRF5, ARNT, DDX20, ZNF675, F2R, SPAG5, GOLGA8F, RAB2A, RNF41, POLR2F, HIC1, SMAP2, RPL35A, PIK3CB, TXNIP, FMR1, KIF27, USP15, PAPOLA, SEH1L, SHC1, NTRK2, POLK, MYO15A, SPRY2, ASH2L, TSC1, DCXR, HNRNPA3, RAB8B, HSP90AB1, IL2RA, STK10, CDH8, HK2, PLEKHG5, CNGB3, PTK2B, OTX2, RREB1, ORC2, NECTIN4, MET, GRK4, RPP40, EIF2AK4, SLC25A10, ROMO1, LTF, MLPH, CMC1, FTSJ1, CDH2, PIK3CA, POLR2K, HSF1, SRC, CCL8, LTB4R, CXCL3, EIF2AK3, LAT, RPP38, PPP2R5C, SRSF10, TIAM1, PHB1, OR10A5, TGFBRAP1, KDM4D, ANGPT1, DCN, ELAVL1, DACH1, NOTCH2, PIK3CD, TATDN2, NLGN1, SRI, DNMT1, ZNF692, SP7, TNKS, SCIN, RHOBTB3, TBC1D14, CDK4, LSM4, A4GNT, CRBN, ATP5F1D, SLIT2, MMD2, LTB, ATRX, TYRO3, CHUK, PDE4D, RTN4RL1, LTA, MMP25, PTPN11, FGF10, ZNF653, MED23, RPS6KB2, IRF9, ARRB2, MED21, OR5I1, INO80E, ITGB1, DDIT3, TM7SF3, CREB3, DDC, WASHC3, UBE2D1, CCDC28B, ATP2B3, AKAP3, BIRC5, SLC25A6, TNFRSF1A, NUP107, TRA2B, NOP58, TRIM28, ROCK2, RPL37A, GRIK3

Column: DataSheet_1.xlsx-Supplementary_file_1-Unnamed_189
Caption: R-packages limma (28) and clusterProfiler (29) respectively. The gene set libraries for GSEA ( **Supplementary File 1**)  Gene set library for GSEA  Click here for additional data file
Genes (164): ESS2, USP14, DIS3, FLT1, UTP11, CHD8, CASP8, ALAS2, FGFR3, AFF2, EIF3D, KMT5A, CMC2, POLR2L, F2R, NECTIN3, MAGI1, NRG1, FCN1, CSNK1G3, NF2, CPTP, USP6, ATP2B4, HDAC2, EEF2, DLX6, TBC1D10B, LDB3, CLSPN, FSTL1, MYOM1, IRF3, BDKRB1, TGFBR1, DDIT3, RAB44, STK10, SRF, FOXL2, LAMA1, NLRP3, UBE3A, RREB1, ATP2B2, POLQ, BEND3, AFDN, FBXW4, SYT11, RTN4RL2, RGCC, USP18, ABRA, SOD2, TPD52L1, MAP2K1, SH3GL2, CXCL10, CXCL16, ZNF879, OTX2, CLEC5A, RPS6KB1, CAT, FXN, POLR2K, AXIN1, ATP5F1B, OR6K2, RBM17, FBXO9, ESRRG, VCPIP1, TAF12, PCGF1, MYO1E, AKTIP, SKI, EREG, MET, CCL8, CIB1, KRAS, LTB4R2, TRIB2, CASQ1, CAPN2, CLDN8, PIK3CA, MAP3K11, EIF2AK3, PCBD2, NUP58, MTCH2, ORC1, OS9, FGF18, DDT, C5AR1, CBLN1, DOCK10, PDLIM7, TAF1A, EPPIN, DDX25, GTF3C5, HARS1, TBC1D10C, WT1, BDNF, CHERP, RAB32, NOS1, LAMC2, LSM3, TMEM129, FOXJ1, SHARPIN, RPL23A, SLX4, TNFRSF1B, IFT20, KMT2A, CHUK, KRR1, U2AF1, PROKR1, KDELR3, SLC25A10, BIRC6, TRAPPC12, NTRK3, ITPR1, ABCC4, FGFR2, B3GNT6, SOS1, BTBD6, LVRN, ZNF324, UFM1, EIF2AK2, TNR, GRIN2C, FANCL, OR10A4, CASP4, SYT12, SSRP1, ARRB1, WIPF1, CDC42, VPS4B, CSF3R, UBP1, ADSL, CUL2, CYCS, POLR2G, SLC25A12, ALOX15, CDC73, CCNT1

Column: DataSheet_1.xlsx-Supplementary_file_1-Unnamed_190
Caption: R-packages limma (28) and clusterProfiler (29) respectively. The gene set libraries for GSEA ( **Supplementary File 1**)  Gene set library for GSEA  Click here for additional data file
Genes (163): TAF10, GPSM2, POLDIP3, AUP1, NECTIN2, ZNF219, CASQ2, POLR2H, RBM15, SKI, PALLD, RPS5, PSMB1, CCL4L1, LAMA3, VDAC3, CMPK2, TRIM21, BFAR, PIK3R6, TBX5, CDC42BPB, PAK1, RGS11, CCL17, THBS3, WNT3A, UBC, MARCO, KIF5A, ATP5PD, TPP2, ELAVL2, CCL7, SP6, ALDH9A1, LRRK2, TSPAN17, TBC1D2B, EIF4EBP1, SLC25A5, TRIB1, TRIB3, CIRSR, NCK1, CFLAR, MOBP, GTF3C6, SAP18, RPL35A, CCHCR1, FBXW7, SPP1, TXNDC5, UBE2D3, RORB, CCDC85B, DCK, CHEK1, DIS3L2, TMEM138, CXCL17, IFNG, TNFRSF21, CUL1, TATDN3, TAF1, SLC30A9, MAGI3, TMEM17, EPO, HTR2C, MAP3K12, MAP2K1, C1D, YAF2, OR10A7, MET, DNM2, ATP2B3, ORC4, FGF17, CDK1, CNOT7, TANK, SMAD1, PIK3R4, IRF7, APLNR, RNF11, CASP9, TRAF1, NOP53, SPACA1, RASA1, NRG2, ZNF207, HAPLN3, NOS2, HSF2, VSTM5, SCARB1, PFKL, WT1, DRD1, RAB17, CSNK1G2, PIK3CA, OR5AR1, TRIB2, PSRC1, ACTC1, MED27, CSF1R, KLF9, HTR3C, GRK6, PIN1, PRPF6, RPL13A, INS, RBM4, PDPK1, DARS2, GLIPR1, TRIM28, CCDC28A, NRDC, ABCE1, NRG1, CDK5, MDM2, CGRRF1, RTP4, SMO, DDX21, ACTR3, CALCOCO1, OASL, ACKR3, ZIK1, LGI1, GALE, AP2M1, VAC14, TBX1, GRIN3A, BDKRB2, TAB2, KCNE5, HDAC1, MACROH2A1, TBC1D28, EFCAB7, CEBPB, IL2RB, RNF19A, HDAC3, ATXN3L, FBXO15, EIF2AK4, YKT6, NID2

Column: DataSheet_1.xlsx-Supplementary_file_1-Unnamed_191
Caption: R-packages limma (28) and clusterProfiler (29) respectively. The gene set libraries for GSEA ( **Supplementary File 1**)  Gene set library for GSEA  Click here for additional data file
Genes (160): FANCM, IFT22, WASF1, FYRD1, CPT2, RPS3, RPL23A, WWC1, CEP131, RPS2, NCK2, GSTP1, POLR2I, ATRAID, RASA4, CNGB1, THBS2, TOM1, L3MBTL1, TRIM35, FOXJ1, MLXIPL, ZNF569, UBR5, RAD50, CASP6, CASP1, EVC, OR52D1, DDX56, DDIT4, CNOT7, AXIN1, FUS, MMP25, TRIB3, TIMELESS, SASH1, PRPF8, RBM5, UBE2D2, MADCAM1, PTTG1, ANG, EPHB6, CDK4, BIRC7, DDRGK1, TNFRSF1A, LAMA2, CRP, BCL2, EFS, ZNF565, SFRP2, TRAF3, SOWAHC, CHRNG, KLF6, RELT, NGF, ORC3, H2BC12, E4F1, TRIM28, PGC, UBB, ALS2, ADCYAP1, HSP90B1, DCC, USP15, SLC4A1, HDAC1, CSF3, FOXO1, TST, FGFR2, PTPN23, PINK1, NFKB1, PROKR2, STX8, BCL6, DDX31, NTRK3, SLC24A3, OR10A6, ASNS, ERBB4, ATP2B2, S100B, SHC3, NOTCH3, TGFB1, PLA2G2A, PROP1, MDK, RAB2A, ITGB2, AXIN2, NPY5R, CCL8, IRF7, PTPN22, CCL16, MERTK, IGFBP5, STX5, DYRK1B, KRAS, ARHGAP1, AIM2, MKKS, CLSPN, TRIM23, CXCL11, CD59, KMT2E, CNNM1, TAF9, LTB, SLC25A13, SNU13, GOLGA8H, U2AF1, SP9, ELF3, NOC2L, PLAG1, RTKN2, GAPDH, CCL5, SAMHD1, ACADVL, MAP3K14, FMR1, NLRP2, POLR2L, RACGAP1, EIF4G1, ATP2B1, CEBPA, CAMK2G, FOXM1, UBE2A, VDAC1, PRC1, WASHC4, FOXP3, CD247, CDC42BPA, TCN1, RAD51, THBS1, BCL2L2, ITGB3, ITGB1, KCNJ2, CELF2

Column: DataSheet_1.xlsx-Supplementary_file_1-Unnamed_192
Caption: R-packages limma (28) and clusterProfiler (29) respectively. The gene set libraries for GSEA ( **Supplementary File 1**)  Gene set library for GSEA  Click here for additional data file
Genes (166): ARL13B, RBM3, WEE1, IRS1, VCX3B, FGF2, KRAS, MPZ, UBC, IL3RA, IKBKE, DDC, AURKB, SHC1, SPAG9, EIF2AK3, CUL4B, WASF2, ATP2B1, PRC1, PHB1, PDPN, CKMT2, TNFRSF1A, CASP7, ZNF419, SPRY4, CNOT1, ESRRG, ARFGEF2, PPM1A, RNF41, CIITA, MTCH1, PURA, UNC5C, CLEC5A, FBXO31, TMEM237, THRB, TGFBR2, IRAK2, CDK3, TRAF2, SLC26A1, B4GALT7, FBXW9, EIF4E, KPNB1, TRIM37, PIK3CB, CSF2, TMEM179B, CASP8, FGA, ABL2, HDAC9, ACKR3, KMT2D, DDIT3, PTPN22, RPS3, ARRB1, IARS1, MTOR, EPHB2, CKS1B, BECN1, PFKP, FADS1, TIRAP, RBM4, NCBP2, SRC, DDX52, ITGB5, RBM6, MLLT3, HTR1F, HTR3A, PA2G4, HMGB1, MYLK4, LEP, TAB1, FSTL3, LTF, GAPDH, CHEK2, EPHB4, RAB2B, TIAM1, CCL4, RAB38, CNNM2, TRIB1, FOXN1, ASXL2, ALAS1, USP45, ATP5F1E, NXT1, CD177, TAF1B, PHETA2, DOCK2, TICAM2, C1D, PLOD2, HSPD1, CCDC22, POLR2J, SLC25A28, LSM8, KLRC1, TMPRSS11D, IL12RB2, ACTR2, UTS2, CAMK2G, TARS1, HDAC3, BMP4, PYCARD, MAGEL2, COL15A1, SRI, DVL1, BMP2, ZNF205, CHUK, UBA52, FLT3, PSMB2, CAMK2D, YBX2, CNOT6, MERTK, USP51, H2BC12L, HDAC6, NR3C1, NOTCH3, FLT4, INHA, TRIM24, MT3, KLHL24, OR5M9, BLM, OR9Q2, RPS3A, HDAC2, SPP1, ZNF425, HAND1, FXN, EIF4E1B, PFKM, CCL5, GTF2IRD1, STX4, OGT, FLT1, CNOT8, PPWD1
